Paper: PMC12523120
Gene lists read by software from the paper's tables and supplementary files (Rummagene). Names were converted to human gene symbols, whatever the organism studied; row order is not kept.

Column: 12950_2025_Article_470.nxml-Table_1-Marker
Genes (15): B3GAT1, PTPRC, CD96, KLRK1, NCR1, NCR3, TIGIT, CD8A, KLRC2, LAMP1, NCAM1, CD19, CD226, CD14, PDCD1
